Source: Rummagene, which extracts columns of genes from supplementary tables. Genes are given as human symbols even where the study used another organism, and not in the table's order.

Genes (5): GAPDH GLI2 PTCH1 SMO TIPE3
Column: 18_2025_Article_5924.nxml-Table_2-Target

Paper: PMC12615883
